Paper: PMC10703723 (part 3 of 3)
Gene lists read by software from the paper's tables and supplementary files (Rummagene). Names were converted to human gene symbols, whatever the organism studied; row order is not kept.

Column: mmc3.xlsx-Down-mRNAs-GeneSymbol
Caption: Supplementary data 3
Genes (495): ABCC9, ACADL, ACAN, ACOX2, ACTA1, ACTA2, ACTC1, ACTG2, ACTN1, ADAM33, ADAMTS1, ADAMTS9, ADAMTSL3, ADARB1, ADGRL2, ADH1A, ADH1B, ADH1C, ADHFE1, ADIRF, ADRA1B, ADRA2C, AIF1L, AKAP12, AKAP19, ALDH1L1, AMIGO1, AMIGO2, AMT, ANGPT2, ANGPTL1, ANKRD35, ANKRD6, ARHGAP29, ARHGAP42, ARPP21, ARSJ, ASPN, ATP2A2, BAG2, BAMBI, BBOX1, BDNF, BEND5, BEX5, C11orf96, C12orf75, C14orf132, C1QL4, C1QTNF2, C1QTNF7, C3orf52, C8orf34, C8orf48, CALD1, CAP2, CASP8, CASQ2, CAV2, CAVIN3, CC2D2A, CCDC102A, CCDC184, CCDC190, CCDC8, CCN1, CD151, CD320, CDC42EP5, CDH13, CDH6, CDO1, CENPV, CFAP91, CIMIP2B, CITED4, CLCN2, CLEC18A, CLU, CNN1, CNN3, CNNM2, CNTN4, COL13A1, COL14A1, COL6A2, COL9A2, COX7A1, CPE, CPEB2, CPT1A, CRIM1, CRISPLD1, CRYAB, CSRP1, CSRP2, CST6, CTDSPL, CTTN, CTXN2, CYP4F12, CYP4Z1, CYTL1, DAPL1, DEFB124, DES, DGKG, DLC1, DMKN, DNALI1, DRC3, DSTN, DYRK1A, DZIP1, ECHDC2, ECM2, EGFL6, EGFR, ELN, ENOX1, EPHX2, ESAM, ESYT3, EXT1, F10, FASTKD4, FAXC, FBLIM1, FBLN5, FBXL2, FBXL22, FERMT2, FEZ1, FGF1, FGF2, FGFR2, FGL2, FHL5, FIBIN, FILIP1, FILIP1L, FMO2, FOXC1, FOXC2, FOXD1, FOXD2, FOXL1, FOXS1, FREM1, FRK, FRZB, FTCD, FXYD1, FZD10, FZD7, GADD45A, GAL3ST1, GALNT18, GAREM1, GAS6, GEM, GJA1, GLT8D2, GNG8, GNRH1, GOLGA8B, GPLD1, GPR135, GPR21, GPR63, GPRASP1, GPRASP2, GPRC5A, GPX8, GRIA1, GRK5, GSTM2, GSTT1, GUCY1A1, GULP1, H2BW2, HABP4, HACD1, HAUS7, HES1, HES4, HEY2, HMCN1, HOXA2, HOXD4, HOXD8, HPF1, HRCT1, HSD17B3, HSFX1, HSFY2, HSPB1, HSPB6, HSPB8, HTR1B, HYKK, ID1, IGF1R, IGFBP2, IGFBP3, IGFBP6, IGFBPL1, IGIP, IL11RA, IL13RA2, INHBA, INMT, INTS6, ISYNA1, ITGA11, ITGA8, ITIH2, ITIH4, ITIH5, ITPR1, JPH2, KCNA5, KCNAB1, KCNJ8, KCNMB1, KCNS3, KCTD15, KCTD8, KHDC1, KHDC1L, KLHL10, KLHL27, KRT16, KRT4, KRT7, L3MBTL1, LARP6, LGI1, LHFPL1, LHFPL6, LIMS2, LMBRD2, LMCD1, LMO7, LOXL4, LRCH2, LRP2BP, LRP6, LRRC1, LRRC10B, LRRC17, LURAP1L, LY6K, MAGEC3, MAGEE1, MAGEH1, MAGI1, MANSC1, MAOB, MAP1B, MAP9, MARK1, MAST4, MCAM, MCF2, MEDAG, MEIS1, MFGE8, MGARP, MGP, MID1, MIPOL1, MKX, MMP28, MPPED2, MRAP2, MSRB3, MTG2, MUSTN1, MYEF2, MYH10, MYH11, MYL6, MYL9, MYO1B, MYOCD, MYOZ1, MYOZ2, NACAD, NAP1L5, NBEAL1, NCAM1, NDN, NEDD9, NET1, NEXN, NFATC4, NFIB, NGF, NINL, NOX4, NPNT, NPR2, NPTXR, NPY1R, NPY5R, NQO1, NR0B1, NRGN, NTF3, NTRK3, NUDT10, NUDT11, NUDT7, NXNL2, OBSL1, OCA2, ODAPH, OGN, OMD, OSMR, OXCT2, PABPC4L, PACSIN3, PAK3, PALLD, PARD3, PARM1, PARP2, PARVA, PAWR, PCDH7, PCDHB10, PCDHB13, PCDHB15, PCDHB16, PCDHB3, PCDHB4, PCDHB5, PDE4D, PDGFD, PDLIM1, PDLIM3, PDZRN4, PEBP4, PFN2, PGAM2, PGM5, PGPEP1L, PHGDH, PIP4K2C, PIP5K1B, PKD2, PKIG, PLA2R1, PLCB4, PLD5, PLEKHH2, PLG, PLK2, PLN, PLPP1, PLS3, PMEPA1, POU2AF3, POU6F1, PPM1K, PPP1R12B, PPP1R14A, PPP1R3C, PPP2R2B, PRDM6, PRKG1, PROM1, PRRC2A, PRRX2, PRSS23, PTGER3, PTGES3L, PXDN, RAB23, RAB40A, RANBP3L, RASGRP2, RBPMS2, RERG, RGS17, RGS4, RGS5, RHBDF1, RHOD, RIC3, RILPL1, RNF180, ROPN1B, ROR1, RPRM, RPUSD2, RTN1, SACK1D, SCGB3A2, SCMH1, SCRG1, SELENBP1, SELENOM, SERP2, SERPINB5, SETBP1, SFTPD, SGCA, SGCB, SGCD, SGCE, SLC16A7, SLC22A2, SLC22A3, SLC25A27, SLC25A4, SLC2A12, SLC37A3, SLC6A16, SLIT3, SMPX, SMTN, SNAI2, SNAP25, SNTA1, SOBP, SOCS2, SOWAHA, SPANXA2, SPARCL1, SPATA18, SPIN4, ST6GALNAC5, ST7, STAC, STARD9, STK32A, SUN1, SYNC, SYNM, SYNPO2, TAGLN, TAS2R31, TBCK, TBL1X, TBX18, TC2N, TCEA3, TCEAL5, TCEAL7, TDRD6, THRA, TIAM2, TJP2, TLCD5, TLE1, TM4SF1, TMEM204, TMEM25, TMEM47, TMEM74, TMEM8B, TMEM98, TMOD1, TMSB15A, TPH1, TPM1, TPM2, TRIM36, TRO, TRPC4, TSPAN2, TSPYL2, TTLL11, TTLL7, TUFT1, UMODL1, UNC13B, USP53, VCL, VIPR2, VSIG2, WFDC1, WTIP, YAP1, ZBTB16, ZBTB20, ZFP2, ZIM2, ZNF10, ZNF385D, ZNF397, ZNF493
